Paper: PMC11570797
Source: Rummagene, which extracts columns of genes from supplementary tables. Genes are given as human symbols even where the study used another organism, and not in the table's order.

Column: fimmu-15-1473145.nxml-Table_3-Gene_Name
Genes (196): PTPRD C10orf120 MDH1B CEP97 PTPRF PIK3R1 POGK ZNF493 OR2A25 EVPL PTEN SIL1 IL7R MEX3C ACVR1B TTN DNAH3 CFH KANSL1 ATM CHRDL1 PER3 ZNF556 AR PLEKHM3 SLC6A3 METTL21C ITPKA NEB TET2 ATP7B PYDC1 RELN BLM ZNF253 SEMA5A IRS1 MYO16 CTNNA1 GLB1L2 VASH1 ADAMTS1 SPHK2 PTPRT ARL14EPL ZMYM1 ARHGAP15 TNS1 CARMIL3 CPN2 PITPNM2 IRAG2 CLEC4D SIGLEC8 TIRAP KIF13A TMEM151A IL10RB ZBTB39 MALT1 LAMA5 PKHD1L1 PER2 NDUFS7 RWDD3 TREX2 ZNF395 GHRL ALG1L2 PPP1R8 HGF FERMT2 TEX13B DOCK4 ULK1 RUNX1 OR1I1 PTPRO TKTL2 TP53 LRRC18 PRICKLE4 AIFM3 GLT6D1 MCAM INTS13 HNRNPA1 RTN4RL2 AADAC SOX2 GLRA3 NOC3L CYP26B1 MMP17 DLGAP1 TARDBP ZNF362 ATP13A1 CYP2E1 ENTR1 SNX18 SLC25A47 GABRR1 PLEKHA4 KRT19 CILP2 PC TSC1 RECQL4 OR4K5 POLD1 NKX2-1 SDHA ZNF518B FAT1 GATA6 IQUB ALDH3B2 ASXL1 NEUROD1 SETD7 CXCR4 OR51M1 ANKRD12 LOXL4 FAT4 SLC34A3 SPRED1 CACNA1S RCSD1 LMO7 COMMD10 ZNF597 NCKAP5 GRM4 HERC3 USP31 SLC10A4 OR10K1 OR5H6 SMC6 OR5B2 PIK3CA DAPK1 TBX3 MOS RB1 LRTM3 TGM3 POM121L12 CD3G PFKFB3 GM2A NF1 BPIFB4 TNIP1 CCDC38 LAMA1 SHKBP1 ANKRD11 UTP25 RNF4 SASH1 APOB GPR83 THAP8 GGN BRI3BP CYP2A13 HCN1 MYO9B ALPK1 BHLHE22 AMER1 CDH16 MMP21 ADH6 VSIG10L SGMS1 ANKRD26 FMN1 FOXL2 NTRK3 BTNL3 CACHD1 FLT4 DNAH17 PTPRS PSG1 SETD1A DLGAP4 RCVRN PCDH20 CACNA1F SLC45A3 SLC26A9
